Paper: PMC8933814
Gene lists read by software from the paper's tables and supplementary files (Rummagene). Names were converted to human gene symbols, whatever the organism studied; row order is not kept.

Column: mmc2.csv--target_symbol; mmc2.csv--target_ensembl
Caption: Supplementary data
Genes (6): IL22, IL17A, IL7, IL21, TNF, IL1B
